Paper: PMC10299809 (part 1 of 2)
Gene lists read by software from the paper's tables and supplementary files (Rummagene). Names were converted to human gene symbols, whatever the organism studied; row order is not kept.

Column: Table1.XLSX-up-ENSEMBL_ID
Caption: Click here for additional data file
Genes (961): ABCA13 ABCA4 ABCB1 ABI3BP ABL2 ACBD3 ACKR1 ACKR3 ACSL1 ACSL4 ADA2 ADAM12 ADAM9 ADGRG4 AFAP1 AFF4 AGL AJUBA AKAP11 AKAP12 AKAP9 ALCAM ALDH1A3 ALDH1L2 ALDOC ALG11 ALOX5AP AMPH ANKRD1 ANKRD12 ANKRD36C ANKRD50 ANOS1 ANTXR1 ANXA3 AP1S3 APC APOLD1 AQP10 ARF4 ARHGAP29 ARHGAP5 ARHGDIG ARHGEF28 ARID3A ARID4B ARID5B ARL4C ARMCX2 ARMCX3 ARMH4 ARRDC4 ARSJ ASH1L ASPHD1 ASTN2 ASXL3 ATAD2 ATF3 ATM ATOH8 ATP10D ATP13A3 ATP1B1 ATP6V0A1 ATP6V1A ATP7A ATP8B1 BACH1 BACH2 BASP1 BCL2L11 BDNF BDP1 BEX1 BIRC2 BIRC3 BIRC6 BLOC1S6 BLTP3B BLZF1 BMP2 BOD1L1 BPGM BRWD3 BST1 BTAF1 BTBD1 C1GALT1 C3orf52 CA12 CACHD1 CACNA2D1 CADM3 CALD1 CALU CARD16 CCDC144A CCDC186 CCDC190 CCDC85A CCIN CCL2 CCL20 CCL5 CCL7 CCN1 CCN2 CCND1 CCND2 CCNE2 CD109 CD14 CD200 CD24 CD274 CD2AP CD69 CD83 CDH10 CDH13 CDH2 CDK14 CDK6 CDKN1A CDON CDR2 CELF2 CEMIP2 CEP135 CEP170 CEP350 CEP97 CERKL CFAP276 CFAP91 CFAP97 CH25H CHM CHML CHPF CHRNA1 CHSY3 CLCN4 CLIC4 CLIP4 CMTM4 CNTN1 COG6 COL11A1 COL12A1 COL1A2 COL21A1 COL25A1 COL3A1 COL4A1 COL4A2 COL5A2 COL8A1 COMMD3-BMI1 COPB1 COPZ2 CPA4 CPEB2 CPEB4 CRACD CREB5 CRIM1 CRYBG3 CSF2RB CSGALNACT2 CSMD1 CSNK1G1 CTBS CTSK CTSS CUBN CX3CL1 CXADR CXCL1 CXCL10 CXCL11 CXCL12 CXCL5 CXCL6 CXCL8 CYP4X1 CYTH3 DAAM1 DCAF12L1 DCBLD2 DCN DDX60 DENND11 DENND2B DENND5A DIAPH3 DIO2 DIRAS3 DKK1 DLC1 DLG5 DMD DNAH5 DNAH8 DNAJC24 DOCK7 DPYSL3 DRAM1 DRAXIN DSEL DST DUSP16 DUSP8 DYNC1LI2 DYNLT3 E2F3 E2F7 EAF1 EDIL3 EDN1 EEA1 EEIG2 EFR3A EFR3B EGFR EGR1 EIF2AK3 EIF5A2 ELAPOR1 ELFN2 ELL2 ENAH ENC1 ENOX1 ENTPD7 EP300 EPB41 EPHA5 EPM2A EPSTI1 ERCC6 ERV3-1 ESF1 ESM1 ETS1 EVI5 EXOC6B EXOC8 EXT1 F2R F2RL1 F2RL2 FAM114A1 FAM177A1 FAM89A FAM91A1 FARP2 FAT1 FAT3 FAXC FBLN5 FBN1 FBN2 FBXL13 FBXL16 FBXO32 FBXO6 FEM1C FERMT2 FGD4 FGD6 FIGN FILIP1 FILIP1L FKBP14 FLG FN1 FNDC3A FNDC3B FNIP1 FOSL2 FRAS1 FRK FRMD6 FRMPD4 FRYL FST FSTL3 FSTL5 FTH1 FUCA1 G2E3 GABARAPL1 GADD45A GADD45B GALC GALNT15 GALNT7 GAREM1 GBE1 GBP1 GBP4 GBP5 GDAP1 GDF15 GDF5 GDF6 GDF7 GFPT1 GFRA1 GJA1 GK5 GLCE GLIPR1 GLIPR2 GLIS3 GLRB GNA13 GNE GNG12 GOLGA4 GOLIM4 GOLM2 GOLT1B GPR180 GPR65 GPRC5A GPRC5B GRAMD2B GULP1 GXYLT1 GXYLT2 H2BC18 HAS2 HBEGF HDAC9 HDIP1 HECW2 HELZ2 HHIP HIVEP1 HLA-B HLA-G HMCN1 HMGCS1 HRH1 HSPA13 HTRA1 HUS1 ICAM1 IDS IFI27 IFI44 IFI44L IFI6 IFIH1 IFIT1 IFIT2 IFIT3 IFIT5 IGF1 IGFBP5 IGSF23 IGSF3 IL13RA1 IL1A IL32 IL4I1 IL6 IL7R INA INHBA INSIG2 INSYN2B INTS2 IPMK IQGAP1 IQGAP2 IRF2BPL IRF6 IRF9 ITCH ITGA11 ITGA4 ITGAV ITGB1 ITGB2 ITGB8 ITM2A ITPR2 ITSN1 JADE1 JAG1 JAK2 JMJD1C KATNAL1 KCTD14 KCTD16 KCTD7 KDELR3 KDM1B KHDRBS3 KIAA1217 KIDINS220 KIF13A KIF21A KIF3A KIF5B KIFAP3 KIT KITLG KLF6 KLF7 KLHL13 KLHL27 KLHL28 KLHL5 KLRK1 KMT2C KREMEN1 KSR1 KSR2 LACC1 LACTB LAMC2 LAMP2 LAMP3 LARP1B LARP4 LASP1NB LATS1 LATS2 LEPR LIMA1 LIMS3 LIMS4 LIPG LMAN1 LNPK LNX2 LOC102724428 LOC127814297 LOX LOXL1 LOXL4 LPCAT2 LPP LPXN LRCH2 LRIF1 LRP12 LRRC17 LRRC7 LRRC8C LRRC8E LTB LTBP1 LTN1 LUM LURAP1L LUZP2 LYPD1 LYPD5 LYPD6 LYSMD3 MACF1 MAFF MAMDC2 MAML2 MAP1LC3B MAP2 MAP3K1 MAP7D3 MAP9 MAPRE3 MARCHF4 MAST4 MB21D2 MBNL2 MC1R MCC MCTP1 MCTS2 MED13 MED13L MEGF9 MEI4 MEOX2 MEX3C MFAP3 MGA MICAL2 MIGA1 MILR1 MLF1 MMD MMP1 MMP10 MMP19 MMP24 MOBP MON2 MORC3 MPP4 MRAS MTF1 MTMR10 MTMR6 MX1 MXD1 MYH10 MYL9 MYO1D MYO6 MYO9A MYOZ2 NAALADL2 NACAD NAV3 NBEAL1 NBPF10 NCK1 NCKAP5 NCOA7 NEB NEDD4L NEDD9 NEGR1 NEK7 NEXN NF1 NFE2L3 NFKB2 NFKBIE NFKBIZ NID2 NIPAL1 NMT2 NOCT NOTCH2 NRCAM NRIP1 NRK NTN4 NUAK2 NUDT4B NUP153 NUP58 OAS1 OAS2 OAS3 OCIAD2 OCRL OGFRL1 OGT OLAH OPTN OSBPL8 OSGIN2 OSTM1 OTOGL OXR1 P3H2 P4HA1 P4HA2 PALLD PANK3 PANX1 PAPLN PAPSS2 PAQR3 PARD3B PAWR PCDH17 PCDH19 PCDHB13 PDCD1LG2 PDE1C PDE3A PDE5A PDGFB PDGFC PDGFD PDLIM3 PDLIM5 PDP1 PDZD2 PFKFB2 PGM2L1 PGM3 PHC3 PHLDB2 PHTF2 PICALM PIEZO2 PIK3CB PIKFYVE PJA2 PKP2 PLA2G4A PLA2G4C PLAU PLBD2 PLCXD2 PLD6 PLEKHA1 PLOD2 PLS3 PLSCR4 PMAIP1 PMCH PNMA8A PODXL2 POLR2B POU2F2 PPFIBP2 PPP1R3B PREPL PRKACB PRKCA PRKCE PRNP PRR14L PRR15 PRRC1 PRRG1 PRSS23 PSD3 PSTPIP2 PTAR1 PTGFRN PTGIS PTGS1 PTGS2 PTPN14 PTPN21 PTPRB PTPRD PTPRF PTPRJ PTPRR PTX3 PVR RAB11FIP2 RAB23 RAB30 RAB33B RAB3B RAB3GAP2 RAB7B RAI14 RALGAPA1 RARB RASD1 RASGRF2 RASSF2 RASSF8 RBM12B RC3H2 RDX RELB RELL1 RELN RGCC RGL1 RGPD8 RGS3 RGS7 RHOB RHOBTB3 RIGI RIPK2 RIT1 RNASEH1 RND1 RND3 RNF111 RNF41 RNF6 RNFT1 RO60 ROBO1 ROBO2 ROR1 RP1L1 RP2 RSAD2 RSPO3 RTKN2 RTL5 RTN4 RUNX1 RXFP1 S1PR3 SACS SAMD4A SAMD8 SAMSN1 SC5D SCAF11 SCAMP1 SCML2 SCN3B SDC2 SDC4 SDE2 SDK1 SEC22B SEC23A SEC24A SEC24D SEC31A SECISBP2L SEL1L SELE SELENOM SEMA3A SEMA3C SEMA3D SEMA4F SEMA5A SEMA6D SEMA7A SERINC1 SERPINB2 SERPINE1 SERPINE2 SERTAD2 SETD7 SEZ6L2 SGCG SGIP1 SGK1 SGPP1 SGTB SH3BP4 SHC3 SHISA3 SHPRH SHROOM3 SHTN1 SIK2 SIM1 SIX4 SKIL SLC12A2 SLC16A12 SLC16A4 SLC17A5 SLC19A2 SLC25A24 SLC2A10 SLC2A6 SLC35A3 SLC35D1 SLC35F5 SLC38A2 SLC39A6 SLC40A1 SLC41A2 SLC4A7 SLC7A11 SLC7A14 SLC7A2 SLFN12 SLFN13 SLFN5 SLIT2 SLIT3 SMG1 SNAP23 SNAPC1 SNAPC3 SNTB1 SNX16 SORBS2 SOWAHC SOX17 SP4 SPAG16 SPICE1 SPIRE1 SPOCK1 SPOPL SPRY1 SPRY2 SPTLC1 SPTY2D1 SQSTM1 SRD5A3 SRPX2 SSH1 SSR1 STAM2 STARD13 STAT1 STC2 STK38L STK4 STON1-GTF2A1L STX12 SULF1 SULF2 SULT1E1 SUSD5 SYNE1 SYT11 TAF1 TAF13 TAGLN TANK TAOK1 TAP1 TBC1D8B TBC1D9 TBX18 TBX3 TCAF1 TCIM TENM3 TENT4B TENT5A TFAP2A TFRC TGFA TGFB2 TGFBI TGFBR1 TGFBR2 THBS1 THSD4 TIFA TLR2 TM2D1 TMC7 TMCC1 TMED7-TICAM2 TMEM106A TMEM150C TMEM156 TMEM170B TMEM181 TMEM182 TMEM200A TMEM217 TMEM237 TMEM263 TMEM35A TMEM45A TMEM87B TMF1 TMSB15C TMTC1 TMTC3 TNFAIP3 TNFRSF10D TNFRSF19 TNFRSF21 TNFRSF9 TNFSF15 TNFSF18 TNFSF4 TNPO1 TNS3 TOM1L1 TOX TPM1 TPST1 TRAF1 TRAF3 TRAK2 TRAM2 TRIM16 TRIM23 TRIO TRMT11 TRUB1 TSC22D2 TSPAN13 TSPAN2 TSPAN8 TTC39B TTLL7 TUB TUBA1A TUFT1 TUSC3 TVP23B TXK TXNDC16 TXNDC5 TXNRD1 TYRP1 UAP1 UBASH3B UBD UBE2H UBXN4 UFL1 UFM1 UGCG UHMK1 ULK2 UPF2 USO1 USP31 USP32 VCAM1 VCAN VDR VGLL3 VIPR1 VMP1 VPS13B WARS1 WASHC4 WDFY1 WDFY3 WDR44 WSB2 WWC2 XIRP2 YIPF5 YIPF6 YPEL2 YPEL5 YTHDF3 ZBTB11 ZBTB21 ZBTB38 ZBTB41 ZBTB6 ZC3H12C ZC3H7B ZC3HAV1L ZDHHC11 ZDHHC2 ZFC3H1 ZFHX4 ZKSCAN3 ZNF106 ZNF124 ZNF175 ZNF217 ZNF236 ZNF267 ZNF292 ZNF462 ZNF471 ZNF518A ZNF565 ZNF644 ZNF697 ZNF770 ZNF81 ZSCAN22 ZSCAN31 ZSWIM6 ZXDA ZXDB

Column: Table1.XLSX-up-GENE
Caption: Click here for additional data file
Genes (962): ABCA13 ABCA4 ABCB1 ABI3BP ABL2 ACBD3 ACKR1 ACKR3 ACSL1 ACSL4 ADA2 ADAM12 ADAM9 ADGRG4 AFAP1 AFF4 AGL AJUBA AKAP11 AKAP12 AKAP9 ALCAM ALDH1A3 ALDH1L2 ALDOC ALG11 ALOX5AP AMPH ANKRD1 ANKRD12 ANKRD36C ANKRD50 ANOS1 ANTXR1 ANXA3 AP1S3 APC APOLD1 AQP10 ARF4 ARHGAP29 ARHGAP5 ARHGDIG ARHGEF28 ARID3A ARID4B ARID5B ARL4C ARMCX2 ARMCX3 ARMH4 ARRDC4 ARSJ ASH1L ASPHD1 ASTN2 ASXL3 ATAD2 ATF3 ATM ATOH8 ATP10D ATP13A3 ATP1B1 ATP6V0A1 ATP6V1A ATP7A ATP8B1 BACH1 BACH2 BASP1 BCL2L11 BDNF BDP1 BEX1 BIRC2 BIRC3 BIRC6 BLOC1S6 BLTP3B BLZF1 BMP2 BOD1L1 BPGM BRWD3 BST1 BTAF1 BTBD1 C1GALT1 C3orf52 CA12 CACHD1 CACNA2D1 CADM3 CALD1 CALU CARD16 CCDC144A CCDC186 CCDC190 CCDC85A CCIN CCL2 CCL20 CCL5 CCL7 CCN1 CCN2 CCND1 CCND2 CCNE2 CD109 CD14 CD200 CD24 CD274 CD2AP CD69 CD83 CDH10 CDH13 CDH2 CDK14 CDK6 CDKN1A CDON CDR2 CELF2 CEMIP2 CEP135 CEP170 CEP350 CEP97 CERKL CFAP276 CFAP91 CFAP97 CH25H CHM CHML CHPF CHRNA1 CHSY3 CLCN4 CLIC4 CLIP4 CMTM4 CNTN1 COG6 COL11A1 COL12A1 COL1A2 COL21A1 COL25A1 COL3A1 COL4A1 COL4A2 COL5A2 COL8A1 COMMD3-BMI1 COPB1 COPZ2 CPA4 CPEB2 CPEB4 CRACD CREB5 CRIM1 CRYBG3 CSF2RB CSGALNACT2 CSMD1 CSNK1G1 CTBS CTSK CTSS CUBN CX3CL1 CXADR CXCL1 CXCL10 CXCL11 CXCL12 CXCL5 CXCL6 CXCL8 CYP4X1 CYTH3 DAAM1 DCAF12L1 DCBLD2 DCN DDX60 DENND11 DENND2B DENND5A DIAPH3 DIO2 DIRAS3 DKK1 DLC1 DLG5 DMD DNAH5 DNAH8 DNAJC24 DOCK7 DPYSL3 DRAM1 DRAXIN DSEL DST DUSP16 DUSP8 DYNC1LI2 DYNLT3 E2F3 E2F7 EAF1 EDIL3 EDN1 EEA1 EEIG2 EFR3A EFR3B EGFR EGR1 EIF2AK3 EIF5A2 ELAPOR1 ELFN2 ELL2 ENAH ENC1 ENOX1 ENTPD7 EP300 EPB41 EPHA5 EPM2A EPSTI1 ERCC6 ERV3-1 ESF1 ESM1 ETS1 EVI5 EXOC6B EXOC8 EXT1 F2R F2RL1 F2RL2 FAM114A1 FAM177A1 FAM89A FAM91A1 FARP2 FAT1 FAT3 FAXC FBLN5 FBN1 FBN2 FBXL13 FBXL16 FBXO32 FBXO6 FEM1C FERMT2 FGD4 FGD6 FIGN FILIP1 FILIP1L FKBP14 FLG FN1 FNDC3A FNDC3B FNIP1 FOSL2 FRAS1 FRK FRMD6 FRMPD4 FRYL FST FSTL3 FSTL5 FTH1 FUCA1 G2E3 GABARAPL1 GADD45A GADD45B GALC GALNT15 GALNT7 GAREM1 GBE1 GBP1 GBP4 GBP5 GDAP1 GDF15 GDF5 GDF6 GDF7 GFPT1 GFRA1 GJA1 GK5 GLCE GLIPR1 GLIPR2 GLIS3 GLRB GNA13 GNE GNG12 GOLGA4 GOLIM4 GOLM2 GOLT1B GPR180 GPR65 GPRC5A GPRC5B GRAMD2B GULP1 GXYLT1 GXYLT2 H2BC18 HAS2 HBEGF HDAC9 HDIP1 HECW2 HELZ2 HHIP HIVEP1 HLA-B HLA-G HMCN1 HMGCS1 HRH1 HSPA13 HTRA1 HUS1 ICAM1 IDS IFI27 IFI44 IFI44L IFI6 IFIH1 IFIT1 IFIT2 IFIT3 IFIT5 IGF1 IGFBP5 IGSF23 IGSF3 IL13RA1 IL1A IL32 IL4I1 IL6 IL7R INA INHBA INSIG2 INSYN2B INTS2 IPMK IQGAP1 IQGAP2 IRF2BPL IRF6 IRF9 ITCH ITGA11 ITGA4 ITGAV ITGB1 ITGB2 ITGB8 ITM2A ITPR2 ITSN1 JADE1 JAG1 JAK2 JMJD1C KATNAL1 KCTD14 KCTD16 KCTD7 KDELR3 KDM1B KHDRBS3 KIAA1217 KIDINS220 KIF13A KIF21A KIF3A KIF5B KIFAP3 KIT KITLG KLF6 KLF7 KLHL13 KLHL27 KLHL28 KLHL5 KLRK1 KMT2C KREMEN1 KSR1 KSR2 LACC1 LACTB LAMC2 LAMP2 LAMP3 LARP1B LARP4 LASP1NB LATS1 LATS2 LEPR LIMA1 LIMS3 LIPG LMAN1 LNPK LNX2 LOX LOXL1 LOXL4 LPCAT2 LPP LPXN LRCH2 LRIF1 LRP12 LRRC17 LRRC7 LRRC8C LRRC8E LTB LTBP1 LTN1 LUM LURAP1L LUZP2 LYPD1 LYPD5 LYPD6 LYSMD3 MACF1 MAFF MAMDC2 MAML2 MAP1LC3B MAP2 MAP3K1 MAP7D3 MAP9 MAPRE3 MARCHF4 MAST4 MB21D2 MBNL2 MC1R MCC MCTP1 MCTS2 MED13 MED13L MEGF9 MEI4 MEOX2 MEX3C MFAP3 MGA MICAL2 MIGA1 MILR1 MLF1 MMD MMP1 MMP10 MMP19 MMP24 MOBP MON2 MORC3 MPP4 MRAS MTF1 MTMR10 MTMR6 MX1 MXD1 MYH10 MYL9 MYO1D MYO6 MYO9A MYOZ2 NAALADL2 NACAD NAV3 NBEAL1 NBPF10 NCK1 NCKAP5 NCOA7 NCOR2 NEB NEDD4L NEDD9 NEGR1 NEK7 NEXN NF1 NFE2L3 NFKB2 NFKBIE NFKBIZ NID2 NIPAL1 NMT2 NOCT NOTCH2 NRCAM NRIP1 NRK NTN4 NUAK2 NUDT4B NUP153 NUP58 OAS1 OAS2 OAS3 OCIAD2 OCRL OGFRL1 OGT OLAH OPTN OSBPL8 OSGIN2 OSTM1 OTOGL OXR1 P3H2 P4HA1 P4HA2 PALLD PALM2AKAP2 PANK3 PANX1 PAPLN PAPSS2 PAQR3 PARD3B PAWR PCDH17 PCDH19 PCDHB13 PDCD1LG2 PDE1C PDE3A PDE5A PDGFB PDGFC PDGFD PDLIM3 PDLIM5 PDP1 PDZD2 PFKFB2 PGM2L1 PGM3 PHC3 PHLDB2 PHTF2 PICALM PIEZO2 PIK3CB PIKFYVE PJA2 PKP2 PLA2G4A PLA2G4C PLAU PLBD2 PLCXD2 PLD6 PLEKHA1 PLOD2 PLS3 PLSCR4 PMAIP1 PMCH PNMA8A PODXL2 POLR2B POU2F2 PPFIBP2 PPP1R3B PREPL PRKACB PRKCA PRKCE PRNP PRR14L PRR15 PRRC1 PRRG1 PRSS23 PSD3 PSTPIP2 PTAR1 PTGFRN PTGIS PTGS1 PTGS2 PTPN14 PTPN21 PTPRB PTPRD PTPRF PTPRJ PTPRR PTX3 PVR RAB11FIP2 RAB23 RAB30 RAB33B RAB3B RAB3GAP2 RAB7B RAI14 RALGAPA1 RARB RASD1 RASGRF2 RASSF2 RASSF8 RBM12B RC3H2 RDX RELB RELL1 RELN RFLNA RGCC RGL1 RGPD8 RGS3 RGS7 RHOB RHOBTB3 RIGI RIPK2 RIT1 RNASEH1 RND1 RND3 RNF111 RNF41 RNF6 RNFT1 RO60 ROBO1 ROBO2 ROR1 RP1L1 RP2 RSAD2 RSPO3 RTKN2 RTL5 RTN4 RUNX1 RXFP1 S1PR3 SACS SAMD4A SAMD8 SAMSN1 SC5D SCAF11 SCAMP1 SCML2 SCN3B SDC2 SDC4 SDE2 SDK1 SEC22B SEC23A SEC24A SEC24D SEC31A SECISBP2L SEL1L SELE SELENOM SEMA3A SEMA3C SEMA3D SEMA4F SEMA5A SEMA6D SEMA7A SERINC1 SERPINB2 SERPINE1 SERPINE2 SERTAD2 SETD7 SEZ6L2 SGCG SGIP1 SGK1 SGPP1 SGTB SH3BP4 SHC3 SHISA3 SHPRH SHROOM3 SHTN1 SIK2 SIM1 SIX4 SKIL SLC12A2 SLC16A12 SLC16A4 SLC17A5 SLC19A2 SLC25A24 SLC2A10 SLC2A6 SLC35A3 SLC35D1 SLC35F5 SLC38A2 SLC39A6 SLC40A1 SLC41A2 SLC4A7 SLC7A11 SLC7A14 SLC7A2 SLFN12 SLFN13 SLFN5 SLIT2 SLIT3 SMG1 SNAP23 SNAPC1 SNAPC3 SNTB1 SNX16 SOD2 SORBS2 SOWAHC SOX17 SP4 SPAG16 SPICE1 SPIRE1 SPOCK1 SPOPL SPRY1 SPRY2 SPTLC1 SPTY2D1 SQSTM1 SRD5A3 SRPX2 SSH1 SSR1 STAM2 STARD13 STAT1 STC2 STK38L STK4 STON1-GTF2A1L STX12 SULF1 SULF2 SULT1E1 SUSD5 SYNE1 SYT11 TAF1 TAF13 TAGLN TANK TAOK1 TAP1 TBC1D8B TBC1D9 TBX18 TBX3 TCAF1 TCIM TENM3 TENT4B TENT5A TFAP2A TFRC TGFA TGFB2 TGFBI TGFBR1 TGFBR2 THBS1 THSD4 TIFA TLR2 TM2D1 TMC7 TMCC1 TMED7-TICAM2 TMEM106A TMEM150C TMEM156 TMEM170B TMEM181 TMEM182 TMEM200A TMEM217 TMEM237 TMEM263 TMEM35A TMEM45A TMEM87B TMF1 TMTC1 TMTC3 TNFAIP3 TNFRSF10D TNFRSF19 TNFRSF21 TNFRSF9 TNFSF15 TNFSF18 TNFSF4 TNPO1 TNS3 TOM1L1 TOX TPM1 TPST1 TRAF1 TRAF3 TRAK2 TRAM2 TRIM16 TRIM23 TRIO TRMT11 TRUB1 TSC22D2 TSPAN13 TSPAN2 TSPAN8 TTC39B TTLL7 TUB TUBA1A TUFT1 TUSC3 TVP23B TXK TXNDC16 TXNDC5 TXNRD1 TYRP1 UAP1 UBASH3B UBD UBE2H UBXN4 UFL1 UFM1 UGCG UHMK1 ULK2 UPF2 USO1 USP31 USP32 VCAM1 VCAN VDR VGLL3 VIPR1 VMP1 VPS13B WARS1 WASHC4 WDFY1 WDFY3 WDR44 WSB2 WWC2 XIRP2 YIPF5 YIPF6 YPEL2 YPEL5 YTHDF3 ZBTB11 ZBTB21 ZBTB38 ZBTB41 ZBTB6 ZC3H12C ZC3H7B ZC3HAV1L ZDHHC11 ZDHHC2 ZFC3H1 ZFHX4 ZKSCAN3 ZNF106 ZNF117 ZNF124 ZNF175 ZNF217 ZNF236 ZNF267 ZNF292 ZNF462 ZNF471 ZNF518A ZNF565 ZNF644 ZNF697 ZNF770 ZNF81 ZSCAN22 ZSCAN31 ZSWIM6 ZXDA ZXDB

Column: Table1.XLSX-down-ENSEMBL_ID
Caption: Click here for additional data file
Genes (900): ABCA7 ABCD1 ABCG2 ABI3 ABTB1 ACCS ACD ACE ACOT11 ACOT8 ACP5 ACSL5 ADAM15 ADAMTS10 ADAMTS13 ADAMTS4 ADAMTS9 ADAMTSL1 ADCY4 ADGRA2 ADGRG1 ADHFE1 ADIRF ADISSP ADSS2 AGA AGAP3 AGER AGFG2 AGPAT4 AHRR AK5 AKR1B1 ALDH16A1 ALDH1A2 ALDH4A1 AMBRA1 AMDHD2 AMT AMY2B ANAPC2 ANGPTL2 ANK1 ANKZF1 ANO8 ANPEP ANXA2R AP1G2 APOE AQP1 ARHGAP20 ARHGAP27 ARHGAP4 ARHGEF1 ARHGEF17 ARHGEF19 ARHGEF6 ARL2 ARMC5 ASAP3 ASB13 ASGR1 ASMTL ASPHD2 ATF5 ATF7-NPFF ATG16L2 ATG4B ATG9B ATP2A3 ATP5F1D ATP8A1 AVIL B3GNT7 B4GALNT4 BAHCC1 BATF2 BCAM BCAR1 BCKDHA BCKDK BDH1 BIN1 BMERB1 BMPER BRAT1 BRD9 BRICD5 BSCL2 BTBD2 BTN3A1 BTN3A2 BTN3A3 C17orf58 C19orf33 C1QTNF5 C1QTNF6 C1orf115 C1orf21 C20orf204 C4A CABIN1 CALHM2 CALML4 CAPN11 CAPN15 CAPN5 CARD10 CARD19 CASKIN2 CAVIN3 CBARP CBS CCDC188 CCDC22 CCDC3 CCDC68 CCDC85B CCL14 CCL16 CCL23 CCM2L CCRL2 CD36 CD38 CDA CDC25B CDC42EP5 CDK10 CDK3 CDRT4 CENPB CEP131 CEP72 CES4A CHCHD10 CHID1 CHKB CHST11 CHST7 CHTF18 CIDEA CIDEB CISD3 CKB CLDN10 CLDN15 CLDN5 CLDN7 CLEC10A CLEC11A CLEC14A CLEC3B CLIP3 CLMB CLSTN3 CLU CNPY3 COL13A1 COL17A1 COL18A1 COL23A1 COL27A1 COL4A6 COL6A2 CORO1B CORO6 CORO7 COX7A1 CPM CPNE1 CPNE5 CPT1B CPT1C CPTP CPXM1 CRACR2B CRIP2 CROCC CROT CRTAC1 CSF3 CSKMT CTDSPL CTTNBP2 CTXN1 CXXC5 CYBC1 CYFIP2 CYP26B1 CYYR1 D2HGDH DAP DDIT4 DDX11 DENND1A DGKZ DHH DIPK1B DLG4 DLL1 DLL4 DNAH1 DNAJC25-GNG10 DNASE1L3 DNLZ DOC2B DOCK1 DOK3 DPM3 DPP4 DPP7 DPY30 DUS3L DUSP4 DUT DYSF EDA EDEM2 EEFSEC EFHD2 EFNB1 EFNB3 EGFL7 EGFL8 EHBP1L1 EHD2 EHMT1 EHMT2 EIF3CL ELFN1 ELK1 ELK3 ELMO3 ELMOD1 ELN EML3 ENDOD1 ENKD1 ENTPD1 EPHB6 EPN1 EPS8L2 ESAM ETV4 ETV5 EVA1B EXOC3L1 FABP5 FAM107A FAM110D FAM156B FAM167B FAM174C FAM193B FAM229A FAM78A FAXDC2 FBLN2 FBRSL1 FBXL14 FBXO39 FBXW5 FCGRT FCHO1 FDXR FERMT3 FES FGFR1 FKBPL FLOT2 FLT3LG FLT4 FNDC4 FOXC1 FOXM1 FOXP4 FRAT1 FRAT2 FRY FUT8 GABBR2 GAL GALK1 GALNT3 GALNT6 GALT GAS2L1 GATA3 GBA2 GCKR GCNA GCNT2 GDF3 GDPD3 GDPD5 GFPT2 GGT5 GIGYF1 GIMAP1 GIMAP1-GIMAP5 GIMAP7 GIMAP8 GIPC3 GJA4 GJA5 GLDC GLYCTK GMFG GNGT2 GNL1 GP6 GPAT3 GPER1 GPR146 GPR162 GPR37 GRAMD1B GRB14 GRK2 GSDMC GSDMD GSE1 GSTO1 GTPBP6 H1-10 H2AX HACD1 HAPLN3 HAUS4 HCFC1R1 HDAC10 HDAC6 HERC5 HES1 HEXD HID1 HIF3A HIP1R HLA-DPA1 HLX HMG20B HMGA1 HMGN1 HMOX1 HNRNPA1L2 HOPX HOXB5 HOXB8 HOXD4 HPDL HRCT1 HS3ST1 HSD17B14 HSD3B7 HSF4 HSPA12B HSPB1 HSPB6 HSPBP1 HTRA3 HYAL2 HYPK ICA1 ID1 IER3 IFFO1 IFITM2 IGF2 IGFBP1 IGFBP4 IGFBP6 IL15RA IL17RC IL33 IL3RA INHBB INPP5D INSR IPO4 IRS2 ISOC2 ISYNA1 ITGA3 ITGB4 ITLN1 ITLN2 ITPR3 JDP2 JMJD7-PLA2G4B JPH3 JTB KANK3 KAT2A KATNB1 KCNAB2 KCNC4 KCND1 KCNN3 KCTD15 KHK KIF19 KIF26A KIFC2 KLF15 KLF2 KLHDC3 KLHL17 KLHL3 KLK6 KRT15 KRT19 L3MBTL1 LAMA5 LBHD1 LDB2 LDLRAD2 LFNG LIMS2 LMNA LMO4 LMTK1 LOC102724023 LOC102724200 LPCAT4 LPIN3 LRCH4 LRFN4 LRP4 LRP5 LRRC32 LRRC45 LRRC75A LRRC75B LTB4R LTBP4 LY6G5B LY6G5C LY75 LYVE1 MACROD1 MADD MALL MALSU1 MAMDC4 MAN1C1 MAP2K6 MAP3K12 MAP3K3 MAP4K2 MASP2 MATN2 MBD3 MDFI MDK MED16 MEGF6 METTL25B MFAP2 MFNG MGAT5B MGLL MIB2 MIF MIGA2 MIIP MINDY4 MKNK2 MLIP MLKL MLLT6 MMP17 MMP28 MMRN2 MOB2 MRAP2 MRC2 MSMP MSRA MST1 MT1E MT1M MT2A MTARC2 MUTYH MVB12A MVP MYG1 MYLK4 MYO15B MYO7A MYO9B MYZAP MZT2B NACC2 NAGS NAPRT NAT8 NAXE NBEAL2 NBPF11 NDOR1 NDP NDRG1 NDUFS7 NEIL1 NES NFATC1 NHERF2 NHSL2 NICOL1 NLGN2 NME2 NME3 NOC4L NOS3 NOTCH3 NOTCH4 NOVA2 NPDC1 NPR1 NPR3 NPRL3 NR1D1 NR1H3 NRGN NRM NRN1 NRROS NT5C NTHL1 NTSR1 NUBP2 NUP188 NXPH3 OAF OBSL1 OGDH ORAI3 OSBP2 OSBPL7 OXLD1 P2RY2 PALD1 PALM PAOX PAQR8 PARD6A PARP10 PAXX PCGF2 PDE1A PDE2A PDGFRB PDK4 PDLIM4 PEMT PFKP PGGHG PGP PHKA2 PI16 PIDD1 PIEZO1 PIF1 PIGQ PIGZ PIH1D1 PIK3C2B PILRB PIM3 PITPNC1 PKN1 PKN3 PKNOX2 PLAAT3 PLAC9 PLAT PLCB3 PLCD3 PLEC PLEK2 PLEKHA7 PLEKHF1 PLEKHH3 PLPP2 PLPP3 PLVAP PLXNB3 PMP22 PNKP PNPLA2 PNPLA6 PODXL POLD1 POLM POSTN PPM1F PPP1R12C PPP1R13B PPP1R14A PPP1R16A PPP2R3B PPP6R1 PRICKLE2 PRKAR1B PRMT2IP PROB1 PROCR PRR14 PRR5 PRR5L PRRT2 PRSS3 PRUNE2 PRXL2B PSMB8 PSRC1 PTCHD4 PTDSS2 PTH1R PTPN13 PYCARD PYURF QTRT1 RAB26 RAB38 RAB4B RABEP2 RABL6 RAC3 RAD9A RALB RAMP2 RANBP1 RAPGEF3 RAPGEFL1 RASGRP2 RASIP1 RASSF4 RASSF7 RAVER1 RBP1 RCBTB2 REX1BD RFNG RFTN2 RFX1 RGL2 RGS11 RHEBL1 RHOBTB2 RHOF RHOT2 RHPN1 RIN1 RNF125 RNF144A RNH1 RPGR RPH3AL RPS6KA4 RPTOR RPUSD1 RTN4RL1 RUSC1 RWDD1 S100A10 S1PR4 SAMD10 SAMD5 SARS2 SCAND1 SCARA3 SCARF1 SCLY SCN1B SCN5A SCRN2 SDC1 SDCBP2 SDR39U1 SDSL SEC31B SELENOO SELL SEMA3F SEMA6A SEPTIN4 SEPTIN5 SEPTIN6 SERGEF SERPINB1 SERPINB6 SERPIND1 SESN3 SETBP1 SETD6 SF3A2 SFRP1 SGF29 SGSM1 SGSM2 SH2D3C SH3BP2 SH3GLB2 SH3PXD2A SH3RF2 SHANK3 SHC2 SHISA5 SHKBP1 SHROOM1 SIGIRR SIPA1 SIVA1 SIX5 SLAIN1 SLC12A9 SLC19A1 SLC25A10 SLC27A3 SLC2A3 SLC2A4RG SLC35E4 SLC37A4 SLC43A1 SLC44A2 SLC46A3 SLC49A3 SLC4A11 SLC75A1 SLCO2A1 SLCO4A1 SLX1B SMAD6 SMAGP SMOX SMTN SMYD2 SNCAIP SNED1 SNRNP70 SNX21 SOCS3 SORBS1 SORBS3 SOX12 SOX13 SOX18 SPAAR SPACDR SPATA20 SPEG SPNS2 SPPL2B SPSB3 SRL SRPX SSBP4 SSC5D ST6GALNAC3 ST6GALNAC4 STAB2 STARD3 STARD8 STC1 STEAP1 STEAP2 STX10 SUV39H1 SYNE3 SYT17 TAF1C TAF6L TAFAZZIN TARDBP TBC1D2 TBC1D30 TBC1D3L TBC1D8 TBCD TBKBP1 TCAP TCEA2 TCF15 TCF25 TCIRG1 TCN2 TDRD10 TEAD4 TECPR1 TEDC1 TEK TELO2 TEPSIN TESK1 TESK2 TFAP4 TFEB TFPI2 TGFB1 TGM2 THAP11 THEM6 THOC6 THRA TIGD5 TIMP3 TINAGL1 TLE2 TMC6 TMCC3 TMCO4 TMCO6 TMEM11 TMEM150A TMEM161A TMEM163 TMEM171 TMEM204 TMEM255B TMEM273 TMEM37 TMEM86B TMEM88 TMT1A TMTC4 TNFRSF14 TNFRSF1B TNFRSF25 TNFSF12 TNS2 TONSL TOP1MT TPST2 TRAPPC12 TRAPPC14 TRAPPC9 TRIL TRIM28 TRIM7 TRPV4 TSC2 TSC22D3 TSC22D4 TSHZ1 TSNAXIP1 TSPAN11 TSPAN12 TSPAN18 TSPAN7 TUBGCP6 TWF2 UBA7 UBALD1 UBAP1L UBTD1 UCP2 ULK3 UNC13D UQCC3 USHBP1 USP13 VAMP5 VASH1 VILL VLDLR VPS51 VPS9D1 VSIG2 VSIR VWCE WASHC1 WDR18 WDR24 WDR35 WDR90 WSB1 WSCD1 YJEFN3 YPEL3 ZBTB12 ZCCHC24 ZFP36L2 ZGPAT ZNF185 ZNF205 ZNF219 ZNF345 ZNF358 ZNF395 ZNF467 ZNF524 ZNF581 ZNF76 ZNF783 ZNF853 ZNF862 ZSCAN18
